Paper: PMC13288179
Source: Rummagene, which extracts columns of genes from supplementary tables. Genes are given as human symbols even where the study used another organism, and not in the table's order.

Column: v1.xml-Table_1-Locus
Genes (95): TRPM1, HERC2, MARK4, TACC2, TMEM97, EXOC3L2, COL10A1, VEGFA, C3, CTRB1, SLC16A8, PDGFB, LRP2, ARHGAP21, ABCA7, CD46, FUT6, TGFB1, FBN2, SERPINA1, TENM3, RLBP1, MYO1E, RDH5, C8B, PILRA, PLTP, IGFBP7, NT5DC1, CFB, HTRA1, CFI, MMP9, TRPM3, TIMP3, ZBTB38, TSPAN10, VTN, ABCA1, KMT2E, ADAMTS9, AFF1, CNN2, CSK, C9, NRTN, COL8A1, CETP, CAND2, CD63, ZNF385B, TGFBR1, RORB, CTRB2, RXFP2, SYN3, ACAA2, CIMIP1, PRLR, TNFRSF10A, CFH, CCDC97, ADAM19, C5, PHF12, TMEM40, RASIP1, COL4A3, ARMS2, RP1L1, CD55, BCAR1, KCNT2, NPLOC4, CHD9, RRAS, ME3, HSDL2, RAD51B, B3GLCT, C2, C8A, SKIC2, CLUL1, LIPC, ACAD10, CFD, SPEF2, APOE, PUS7, TYR, LBP, SMAD3, SRPK2, PILRB
